Paper: PMC7994355
Gene lists read by software from the paper's tables and supplementary files (Rummagene). Names were converted to human gene symbols, whatever the organism studied; row order is not kept.

Column: 41431_2021_838_MOESM1_ESM.docx-2-SNP_eQTL_to
Caption: Supplementary Fig. **1A**  Supplementary Information
Genes (5): FAM167A, PRIMPOL, CENPU, ITPKC, EGLN2

Column: 41431_2021_838_MOESM1_ESM.docx-5-3
Caption: Supplementary Fig. **1A**  Supplementary Information
Genes (6): PPM1L, NAALADL2, MED30, DAB1, TECRL, PELI1

Column: 41431_2021_838_MOESM1_ESM.docx-6-4
Caption: Supplementary Fig. **1A**  Supplementary Information
Genes (5): SARNP, ITPKC, CASP3, FAM167A, FCGR2A
